Paper: PMC9406749
Gene lists read by software from the paper's tables and supplementary files (Rummagene). Names were converted to human gene symbols, whatever the organism studied; row order is not kept.

Column: cimb-44-00244.nxml--Hub_Genes
Caption: genes as follows: CCNB1, MCM10, BUB1, CCNB2, TTK, DLGAP5, MAD2L1, CDK1, BUB1B, and AURKA (**Table 3**)  Significant hub genes according to their degree value. CDK1 (cyclin-dependent kinase 1) and MAD2L1 (MAD2 mitotic arrest deficient-like 1 (yeast)) were the most significant genesCDK1MAD2L1BUB1BTTKBUB1CCNB1CCNB2AURKA
Genes (8): CCNB2 AURKA CCNB1 CDK1 BUB1B TTK MAD2L1 BUB1
